Source: Rummagene, which extracts columns of genes from supplementary tables. Genes are given as human symbols even where the study used another organism, and not in the table's order.

Genes (25): GDF5 CPNE1 GGT7 CEP250 EIF6 MMP24 RBM39 CREBRF ATP6V0E1 GSS RBM12 SACK1C MYH7B ROMO1 PROCR FGF12 TRPC4AP EDEM2 ERGIC3 UQCC1 RPL26L1 PLAAT1 ACSS2 NFS1 SPAG4
Column: 12711_2023_Article_850.nxml--Chromosome
Caption: spanning 100 kb up- and downstream of the position of the significant SNPs (Table **4**)  Candidate genes identified for foot angle in the American and Australian Angus populations based on a multi-country single-trait (MC-ST) modelBTA1HRASLSENSBTAG00000055130FGF12BTA13GGT7ACSS2GSSMYH7Bbta-mir-499TRPC4APEDEM2PROCRMMP24EIF6FAM83CUQCC1GDF5CEP250C13H20orf173ERGIC3SPAG4CPNE1RBM12NFS1ROMO1RBM39BTA20RPL26L1ATP6V0E1CREBRF

Genes (28): ACSS2 TRPC4AP FGF12 EDEM2 CREBRF SACK1C SPAG4 EIF6 RBM12 ERGIC1 NFS1 UQCC1 GSS CEP250 ERGIC3 ROMO1 PROCR MYH7B NCOA6 ATP6V0E1 GGT7 CPNE1 MMP24 PLAAT1 RBM39 GDF5 ATP13A5 RPL26L1
Column: 12711_2023_850_MOESM1_ESM.docx-16-Gene_name
Caption: as the AU Angus population. In total, 85,549 records (75,020 animals; recorded from April 20**1**)  Additional file 1: Table S1. Descriptive analyses of the raw dataset of foot scores for American (US) and Australian (AU) Angus populations. The dataset provided presents the number of records, frequency of foot angle and claw set scores, number of animals, number of herds, number of contemporary groups, and date of birth of the animals. Table S2. Variance explained by the first ten principal components using different datasets to create the genomic relationship matrix. Variance explained by the 10 principal components using the four data subsets. Table S3. Estimates of the heritability for foot angle (FA) and claw set (CS) using the American (AU) and Australian (AU) Angus datasets analyzed with a single-trait model within each country dataset. Table S4. Genetic parameters (heritability, repeatability, and genetic correlation) for foot angle (FA) and claw set (CS) based on multi-country two-trait models (MC-TT) between the American (AU) and Australian (AU) Angus populations. Table S5. Genetic parameters (heritability, repeatability, and genetic correlation) for foot angle (FA) or claw set (CS) using genomic information based on a multi-country single-trait model (MC-ST) between American (US) and Australian (AU) Angus populations. Table S6. Genetic parameters for foot angle (FA) and claw set (CS) based on joint-country two-trait model (JC-TT). Table S7. Accuracy, bias, and dispersion of the genomic prediction: within-country two-trait (WC) and across-country two-trait (AC) model using Australian Angus (AU) as the estimation set. Predictive ability from a forward validation using the linear regression method, including bias, dispersion, and accuracy for a forward validation in the AU animals (2019–2020) and across-country evaluation.Table S8. Accuracy, bias, and dispersion of the genomic prediction: within-country two-trait (JC) and across-country two-trait (AC) model using American Angus (US) as the estimation set. Predictive ability from a forward validation using the linear regression method, including bias, dispersion, and accuracy for a forward validation in the US animals (2020) and across-country evaluation. Table S9. Accuracy, bias, and dispersion of the genomic prediction based on multi-country two-trait models (MC-TT). Predictive ability from a forward validation using the linear regression method, including bias, dispersion, and accuracy for a forward validation. Table S10. Accuracy, bias, and dispersion of the genomic prediction based on joint-country two-trait models (JC-TT). Predictive ability from a forward validation using the linear regression method, including bias, dispersion, and accuracy for a forward validation. Table S11. Accuracy, bias, and dispersion of the single-trait (ST) genomic prediction scenarios within-country (WC-ST), multi-country (MC-ST), and joint countries (JC-ST). Predictive ability from a forward validation usi [...]

Genes (11): PLAAT1 ATP13A5 SUPT3H KITLG FGF12 MB21D2 ASS1 ABL1 PRDM12 FUBP3 EXOSC2
Column: 12711_2023_850_MOESM1_ESM.docx-18-Gene_name

Paper: PMC10621155
